Paper: PMC8501138
Gene lists read by software from the paper's tables and supplementary files (Rummagene). Names were converted to human gene symbols, whatever the organism studied; row order is not kept.

Column: 41598_2021_99524_MOESM2_ESM.xlsx-Mutations-Hugo_Symbol
Caption: De-identified genomic and clinical data are presented in Supplemental Table **4**  Supplementary Information 2
Genes (72): APC, ARID1A, ARID2, ASXL1, ATM, ATR, ATRX, B2M, BCOR, BCORL1, BRAF, BRCA1, CBL, CBLB, CCND2, CDH1, CDKN2A, CHEK2, CSF3R, CTNNB1, CUX1, DDR2, DDX3X, DNMT3A, EGFR, EP300, EPHA3, EPHA5, ERBB2, ERBB4, EZH2, FANCA, FAT3, FBXW7, FGFR3, FH, GATA1, GRIN2A, KDM6A, KDR, KIT, KRAS, MAP2K1, MAPK1, MET, MLH1, MLH3, NBN, NF1, NF2, NFE2L2, NOTCH1, NOTCH2, NRAS, PBRM1, PIK3CA, POLE, POT1, PTEN, PTPN11, RB1, SF3B1, SMAD4, SMC3, STAG2, STK11, TERT, TET2, TP53, U2AF1, VHL, WT1

Column: 41598_2021_99524_MOESM2_ESM.xlsx-CNVs_and_SVs-Hugo_Symbol
Caption: De-identified genomic and clinical data are presented in Supplemental Table **4**  Supplementary Information 2
Genes (24): AKT1, APC, ATM, B2M, CCND1, CCND3, CDKN2A, EGFR, FGFR1, JAK2, KRAS, MAPK1, MDM2, MET, MYC, NF1, PIK3CA, PTEN, RB1, RET, SMAD4, STK11, TERT, TP53
